Paper: PMC12891100
Source: Rummagene, which extracts columns of genes from supplementary tables. Genes are given as human symbols even where the study used another organism, and not in the table's order.

Column: Table2.xlsx-Table_S3-Table_S3_Metastasis-associated_genes_list
Genes (353): ABL2 ACBD5 ACOT12 ADAM12 ADD2 ADGRL1 AFP AGTPBP1 AK3 AKR1C4 AKT1 ALDH3B1 ALDH3B2 AMIGO1 ANKRD1 AP1S1 APOA5 ARAP3 ARHGDIG ARID1A ARPP21 ASPH ATF2 ATP6V1G2 ATR BASP1 BIRC5 BMP5 BNIP3 BSG CALCOCO2 CAPG CASP3 CBX5 CCL25 CCN2 CCNA2 CCNB1 CCND1 CCND2 CCND3 CCR3 CD24 CD247 CD37 CD44 CD58 CD81 CD82 CD86 CDC25B CDCA4 CDCA8 CDH1 CDH13 CDK1 CDK14 CDK4 CDK5 CDS1 CENPE CES1 CHAF1B CHEK1 CHGA CHGB CLCN7 CLDN18 CLEC1B COL4A5 COPA COXFA4L2 CRIP1 CRISPLD2 CSF3R CSMD1 CTHRC1 CTNNA1 CTNNB1 CTRB1 CTSL CXCL13 CYP19A1 CYTH3 DDR1 DEPDC1B DNAJC9 DNASE1L3 DNM1L DSP DTYMK EBF1 ECT2 EGFR EGR1 EIF3H ELAVL1 EMD ENO2 ENO3 ENTPD1 EPB42 EPHB6 ERP29 ESR1 ETV4 EZH2 F2R FANCC FANCD2 FEN1 FGG FN1 FOSB FOXM1 FOXO1 FOXO3 FOXO4 FTL FUT8 FZD2 G3BP2 G6PD GABRE GALK1 GCFC2 GCLC GCNT2 GHR GLCE GPD2 GRHL2 GRK6 GTF2H1 GTF2H4 GTSE1 GUCA2B GYS1 HGF HIF1A HIPK1 HMMR HOXB13 HOXD9 HSBP1 HSD3B1 HSP90AA1 HSPA1A HSPA4 ID2 IFNAR1 IGFBP3 IGFBP6 IL2RB IL32 IL33R IRF2 ITGA3 ITGA9 ITGAM ITGB4 ITGB5 IVNS1ABP JMJD8 JOSD1 JUN KCNQ1 KCTD12 KHK KIAA0319L KIF14 KIF2C KIF5B KLK6 KMT5B KRT13 KRT20 KRT4 LAGE3 LANCL2 LIFR LIMK1 LIN28B LOXL1 LPL LRP6 LRPPRC LSP1 LTF LY6E MAGEA3 MAP3K6 MAPK1 MAPK14 MAPK4 MAPK7 MAPRE1 MATK MDFI MDM2 MET MGLL MKI67 MMP1 MMP10 MMP12 MMP13 MMP2 MMP9 MOAP1 MRPL54 MT1E MTBP MTUS1 MUC13 MVK MYD88 MYO19 N4BP1 NCAPD3 NDC80 NEMP1 NFKB1 NME1 NME2 NOL7 NR1D2 NRDE2 NUP205 OPCML ORC3 PCDHGC3 PCF11 PDCD10 PDCD11 PDK1 PDLIM1 PIGU PIK3CA PITX2 PLA2G6 PLD2 PLK1 PLPP5 PMAIP1 POLE4 POR PPM1D PPM1G PPP2R5A PRAF2 PRR3 PRUNE1 PTK2 PTPN2 PTPRF PTPRR PTTG1 PYGB RAB28 RAB3A RAB8A RAC3 RACGAP1 RAD50 RBP4 RFC5 RFTN1 RGS20 RHAG RPA2 RPL29 RPS12 RPS27 RPS3 RPS6KA4 RRAGB RXRA S100A4 S100A6 SART1 SELENBP1 SEMA4D SERPINB1 SERPINB2 SERPINB6 SERPINC1 SET SFN SH3BP2 SH3GLB1 SLC12A8 SLC20A2 SLC25A5 SLTM SNAI2 SNX7 SPG11 SPINT2 SPOCK3 SPP1 SPTBN2 ST14 STAT5B STC2 STMN1 STOML1 STUB1 SUB1 SUPT7L TACC1 TACC3 TBC1D16 TDRD6 TGFB1 TGOLN2 TIMP3 TOP2A TP63 TPX2 TRAP1 TRIM33 TRMU TSHZ1 TSPAN4 TSPAN7 U2AF1 UBA7 UBE2A UBE2C UBE2S UBXN4 UCHL1 UGP2 UGT8 UHRF1 UNC119B USP12 VAMP3 VCAM1 VEGFA VEGFC VPS41 WWTR1 XRCC2 XRCC5 YES1 YRDC YWHAE ZC3H12A ZNF415 ZNF605 ZNF646

Column: Table2.xlsx-Table_S4-Table_S4_Differentially_expressed_metastasis-associated_genes_identified_between_Cs__T_and_Cs-_T
Genes (20): ADAM12 CD24 CD247 CLDN18 COXFA4L2 CRISPLD2 CTHRC1 EBF1 IL2RB IL33R MMP2 MUC13 PMAIP1 PYGB SEMA4D SPP1 STC2 SUB1 UCHL1 VCAM1

Column: Table2.xlsx-Table_S8-Table_S8_The_metastasis-associated_gene_activity_score_matrix_in_Cs__T_and_Cs-_T
Genes (24): AMIGO1 ARID1A BIRC5 CCNB1 CCND2 ECT2 G6PD GHR ITGA9 JOSD1 KCNQ1 LAGE3 LIN28B MAPK1 MT1E NCAPD3 NME1 PPP2R5A S100A4 SFN SNX7 UBE2S VPS41 XRCC5
